Paper: PMC8498204
Source: Rummagene, which extracts columns of genes from supplementary tables. Genes are given as human symbols even where the study used another organism, and not in the table's order.

Column: DataSheet_3.xlsx-Table-S1_IdentifiedHumanPeptide-Unnamed_3
Caption: biological processes were found in the cell line and naturally infected patient proteomes, ( **Supplementary File 3**)  Click here for additional data file
Genes (453): AARS2, ABCA5, ABCC1, ABL1, ACAA1, ACSL1, ACSL3, ACTR3, ADAM22, ADAM9, ADAMTS9, ADAT3, ADGRF4, ADTRP, AGFG2, AKAP11, AKAP9, ALDH8A1, ALOXE3, AMACR, ANK3, ANKHD1-EIF4EBP3, ANO3, AOPEP, AP2A1, APBB2, ARHGAP42, ARHGEF1, ARHGEF17, ARID1B, ARL4C, ARL5C, ARL6IP5, ARMC3, ARMH1, ARSG, ASAH1, ASCC3, ASL, ATP13A1, ATP6V0A4, ATP6V0D1, ATP6V1B2, ATXN7L1, B4GALT3, BCL2L15, BEAN1, BEND6, BIN2, BIRC6, BNC1, BOK, BTN3A2, C2CD4D, C4BPB, CACHD1, CAPS2, CASS4, CASZ1, CCDC158, CCDC6, CCDC62, CCDC71, CCK, CCKAR, CCNB3, CCPG1, CD36, CDK5R2, CDK8, CEMIP, CEP104, CEP131, CEP78, CFAP141, CFAP221, CFAP47, CHRDL1, CIAO3, CKAP2, CNNM3, CNTNAP3B, COL6A6, COMT, CPNE1, CPT1C, CREBBP, CRTAM, CRTC1, CRY1, CSF1R, CSF3, CSNK1G3, CTSH, CUL9, CXCR1, CYP2A6, CYP51A1, DAB2IP, DCAF10, DCAF5, DCPS, DCTN2, DDX27, DENND5A, DHRS13, DHX57, DIS3L, DNAH2, DNAH3, DNAI2, DNMT3B, DOCK6, DPEP3, DRC7, DYNC2I1, DZIP3, E2F4, E2F5, EEA1, EEF2K, EFR3A, EGF, EIF3E, EIF4G3, EMC10, EME2, EMSY, EPS8, ERAP2, ERICH3, ERICH6, ERV3-1, ETV3, EXOC3L1, FAM161B, FAM234A, FBXO21, FBXW4, FCHO1, FCHSD2, FCRL2, FGFR4, FICD, FKBP9, FLG, FOXD4L1, FOXP2, FREM3, FSHR, GABRA5, GALNS, GAPVD1, GAS2L2, GASK1B, GCDH, GCN1, GCOM1, GFOD1, GGT1, GHDC, GLA, GLE1, GLI1, GLYATL1, GPR139, GPR143, GRIK2, GTF2A2, GTPBP2, GUCD1, HAUS7, HEYL, HIVEP3, HOOK3, HSP90AA1, HSPA8, HTATIP2, HTR1F, IGF2R, IL11, IL17RC, IL1R1, INPP5K, IRX5, ITGA2, ITGAM, ITPRID2, IVD, KCNB2, KCNK2, KCNMB1, KCNQ2, KIAA2012, KIF16B, KIF3B, KIT, KLHL6, KLK5, KMT2A, KMT2D, KMT5C, KRT10, L3MBTL2, LAMA5, LRIT2, LRP2, LRRN1, LY75-CD302, MACF1, MAMDC2, MAN2B1, MAP3K13, MAPK13, MCF2L, MCM9, MDGA1, MDM2, MED17, METTL5, MIA, MICALL2, MKNK1, MLF1, MOGS, MPRIP, MROH2B, MSH4, MTG2, MUC16, MYH10, MYO5C, NCBP2, NCOR1, NEK10, NEUROD2, NFIX, NINL, NOP56, NPEPPS, NPHS2, NPNT, NSD1, NSUN7, NTMT2, NUDCD1, NUDT5, NUP160, NUP214, OBSL1, OCA2, OGFOD1, OPTN, OR10S1, OR14A2, OR2T34, OR52I2, OR5D13, OR6V1, OSR2, OTX2, OVCH1, PABPC1, PAQR9, PAXIP1, PBX3, PCDH15, PCDHGA6, PCLO, PCNX2, PDE5A, PEG10, PHTF2, PIK3C2A, PIK3C2G, PLA2G4A, PLCE1, PLCG2, PLEC, PLEKHA3, PLK4, POLD2, POLQ, POLR1G, POU2AF3, PPP1R3F, PPP1R9B, PRELID3A, PRKDC, PRR5L, PTBP2, PTGFRN, PYHIN1, R3HDM2, RABEPK, RAE1, RALBP1, RAPH1, RASGRF2, RASIP1, RB1, RBCK1, RECQL5, RGL3, RLF, RNF157, RNPEPL1, RNPS1, RPA1, RPAP1, RPS2, RPS6KC1, RTL1, RTL6, RTTN, RYR1, RYR2, S100A12, SAMD4A, SAMD7, SASH1, SBF2, SCAF8, SCFD1, SEC16B, SECISBP2L, SEMA3E, SEPTIN1, SERHL2, SFXN2, SGSM1, SH2D5, SH3RF2, SHFL, SIX5, SLC12A9, SLC16A13, SLC18A1, SLC20A2, SLC22A31, SLC25A32, SLC27A1, SLC28A1, SLC29A1, SLC2A1, SLC35A2, SLC35G1, SLC38A10, SLC38A4, SLC47A1, SLITRK5, SMAD3, SMARCA2, SMPD3, SPAM1, SPART, SPATA31D3, SPOP, SPRY4, SPTBN4, SREBF1, SREBF2, SRPRA, ST3GAL4, STAC3, STAT3, STAT4, STXBP3, SUSD5, SUV39H2, SYN3, SYNE2, SYNJ1, SYNRG, SZT2, TAAR6, TAB1, TAF11L14, TBCK, TBX3, TBXA2R, TCERG1, TCP11, TENM2, TEX13D, TEX2, TJAP1, TLR6, TMC4, TMEM177, TMEM181, TMEM216, TMEM268, TMPRSS7, TNRC18, TOMM22, TOMM40, TOR1A, TOR3A, TREM2, TRIM49D1, TRPS1, TSC22D1, TTC28, TTC7B, TTF2, TTN, TUFM, TXLNA, TYW3, UBE2N, UBE2T, UBR5, UBR7, UGT1A6, ULBP3, UMAD1, UNC13B, UNC5A, USH1G, USP40, USP42, VRK2, VWA2, VWA5B2, WDFY2, WDR5, WDR72, WFIKKN2, WFS1, WT1, XPOT, XRN1, YOD1, YTHDF2, ZBED4, ZBTB48, ZBTB49, ZCWPW2, ZNF181, ZNF214, ZNF263, ZNF385A, ZNF419, ZNF518A, ZNF567, ZNF658, ZNF705D, ZNF707, ZNF837, ZSCAN32, ZSWIM6, ZYG11A

Column: DataSheet_3.xlsx-Table-S3_ImmuneSystem_BP_Genes-Unnamed_1
Caption: biological processes were found in the cell line and naturally infected patient proteomes, ( **Supplementary File 3**)  Click here for additional data file
Genes (12): ABL1, BTN3A2, CSF3, CXCR1, GGT1, IL1R1, KLK5, OPTN, RB1, SREBF2, TREM2, ULBP3

Column: DataSheet_3.xlsx-Table-S3_ImmuneSystem_BP_Genes-Unnamed_2
Caption: biological processes were found in the cell line and naturally infected patient proteomes, ( **Supplementary File 3**)  Click here for additional data file
Genes (13): ABL1, ANKHD1, CRTAM, CSF3, CTSH, EPS8, ERAP2, HSPA8, ITGAM, KIT, KLK5, PDE5A, PRKDC

Column: DataSheet_3.xlsx-Table-S3_ImmuneSystem_BP_Genes-Unnamed_3
Caption: biological processes were found in the cell line and naturally infected patient proteomes, ( **Supplementary File 3**)  Click here for additional data file
Genes (14): C4BPB, CD36, CSF1R, CTSH, CXCR1, IL1R1, ITGA2, KIT, KLHL6, SBF2, SMAD3, STAT3, TREM2, ULBP3

Column: DataSheet_3.xlsx-Table-S3_ImmuneSystem_BP_Genes-Unnamed_4
Caption: biological processes were found in the cell line and naturally infected patient proteomes, ( **Supplementary File 3**)  Click here for additional data file
Genes (15): ABL1, ANKHD1, CD36, CRTAM, CTSH, DCTN2, HSP90AA1, IL1R1, ITGAM, KLK5, POLQ, PRKDC, SMPD3, TREM2, YOD1

Column: DataSheet_3.xlsx-Table-S3_ImmuneSystem_BP_Genes-Unnamed_5
Caption: biological processes were found in the cell line and naturally infected patient proteomes, ( **Supplementary File 3**)  Click here for additional data file
Genes (16): ABL1, ATP6V0D1, BTN3A2, CD36, EPS8, HSP90AA1, IL17RC, ITGAM, KIT, KMT2D, OPTN, PAXIP1, PDE5A, SREBF1, TLR6, TREM2

Column: DataSheet_3.xlsx-Table-S3_ImmuneSystem_BP_Genes-Unnamed_6
Caption: biological processes were found in the cell line and naturally infected patient proteomes, ( **Supplementary File 3**)  Click here for additional data file
Genes (15): ADTRP, C4BPB, CRTAM, CTSH, CXCR1, HSP90AA1, IL1R1, ITGA2, MUC16, NUDCD1, OPTN, PAXIP1, SCFD1, SMAD3, SMPD3

Column: DataSheet_3.xlsx-Table-S3_ImmuneSystem_BP_Genes-Unnamed_7
Caption: biological processes were found in the cell line and naturally infected patient proteomes, ( **Supplementary File 3**)  Click here for additional data file
Genes (14): ABL1, BTN3A2, C4BPB, CIAO3, EPS8, GHDC, ITGAM, KIT, KLK5, OPTN, RASIP1, S100A12, SMAD3, TREM2

Column: DataSheet_3.xlsx-Table-S3_ImmuneSystem_BP_Genes-Unnamed_8
Caption: biological processes were found in the cell line and naturally infected patient proteomes, ( **Supplementary File 3**)  Click here for additional data file
Genes (14): ABL1, BOK, BTN3A2, CRTAM, FSHR, IL1R1, ITGA2, KLHL6, PDE5A, RB1, RBCK1, SBF2, STAT3, TLR6

Column: DataSheet_3.xlsx-Table-S3_ImmuneSystem_BP_Genes-Unnamed_9
Caption: biological processes were found in the cell line and naturally infected patient proteomes, ( **Supplementary File 3**)  Click here for additional data file
Genes (15): ABL1, ATP6V1B2, CSF1R, CTSH, DAB2IP, EPS8, HSP90AA1, ITGAM, KLHL6, KMT2D, PAXIP1, PLCG2, RBCK1, SMAD3, YOD1

Column: DataSheet_3.xlsx-Table-S3_ImmuneSystem_BP_Genes-Unnamed_10
Caption: biological processes were found in the cell line and naturally infected patient proteomes, ( **Supplementary File 3**)  Click here for additional data file
Genes (14): ATP6V0D1, CTSH, DAB2IP, GHDC, HSP90AA1, IL1R1, ITGA2, ITGAM, KIT, OPTN, PRKDC, SMAD3, TOMM22, ZNF385A

Column: DataSheet_3.xlsx-Table-S3_ImmuneSystem_BP_Genes-Unnamed_11
Caption: biological processes were found in the cell line and naturally infected patient proteomes, ( **Supplementary File 3**)  Click here for additional data file
Genes (10): ABL1, C4BPB, HSP90AA1, ITGAM, KIT, MUC16, S100A12, SMAD3, STAT3, STXBP3

Column: DataSheet_3.xlsx-Table-S3_ImmuneSystem_BP_Genes-Unnamed_12
Caption: biological processes were found in the cell line and naturally infected patient proteomes, ( **Supplementary File 3**)  Click here for additional data file
Genes (12): ACAA1, BTN3A2, CTSH, ITGAM, KMT2D, MUC16, OPTN, PLCG2, PRKDC, SBF2, SMAD3, TREM2

Column: DataSheet_3.xlsx-Table-S3_ImmuneSystem_BP_Genes-Unnamed_13
Caption: biological processes were found in the cell line and naturally infected patient proteomes, ( **Supplementary File 3**)  Click here for additional data file
Genes (14): ABL1, CRTAM, CTSH, FSHR, GHDC, GLA, HSP90AA1, KIF16B, MLF1, MUC16, OPTN, SMAD3, SMPD3, YOD1

Column: DataSheet_3.xlsx-Table-S3_ImmuneSystem_BP_Genes-Unnamed_14
Caption: biological processes were found in the cell line and naturally infected patient proteomes, ( **Supplementary File 3**)  Click here for additional data file
Genes (14): ABL1, ASAH1, ATP6V0D1, BTN3A2, CD36, CSF3, GHDC, IL1R1, ITGAM, KLHL6, KMT2D, PDE5A, RBCK1, YTHDF2

Column: DataSheet_3.xlsx-Table-S3_ImmuneSystem_BP_Genes-Unnamed_15
Caption: biological processes were found in the cell line and naturally infected patient proteomes, ( **Supplementary File 3**)  Click here for additional data file
Genes (13): ABL1, ACTR3, BTN3A2, CTSH, DAB2IP, HSP90AA1, IL11, KLHL6, MAN2B1, OPTN, RB1, SBF2, SMAD3

Column: DataSheet_3.xlsx-Table-S3_ImmuneSystem_BP_Genes-Unnamed_16
Caption: biological processes were found in the cell line and naturally infected patient proteomes, ( **Supplementary File 3**)  Click here for additional data file
Genes (14): ABL1, BTN3A2, CREBBP, CTSH, HSP90AA1, HSPA8, IL1R1, ITGAM, KIF3B, PAXIP1, PDE5A, S100A12, STXBP3, YOD1

Column: DataSheet_3.xlsx-Table-S3_ImmuneSystem_BP_Genes-Unnamed_17
Caption: biological processes were found in the cell line and naturally infected patient proteomes, ( **Supplementary File 3**)  Click here for additional data file
Genes (16): ABL1, ATP6V0D1, BIN2, CD36, GHDC, HSP90AA1, IL1R1, ITGA2, ITGAM, KMT2A, KMT2D, MUC16, POLQ, PYHIN1, SBF2, TXLNA

Column: DataSheet_3.xlsx-Table-S3_ImmuneSystem_BP_Genes-Unnamed_18
Caption: biological processes were found in the cell line and naturally infected patient proteomes, ( **Supplementary File 3**)  Click here for additional data file
Genes (14): ABL1, ACTR3, BTN3A2, CTSH, GHDC, HSP90AA1, KIF16B, KLHL6, MUC16, PAXIP1, PLCG2, SMAD3, WDR5, YOD1

Column: DataSheet_3.xlsx-Table-S3_ImmuneSystem_BP_Genes-Unnamed_19
Caption: biological processes were found in the cell line and naturally infected patient proteomes, ( **Supplementary File 3**)  Click here for additional data file
Genes (13): ADTRP, ATP6V0D1, BTN3A2, FSHR, GALNS, GHDC, HSP90AA1, MUC16, NUDCD1, OPTN, PDE5A, PYHIN1, SMPD3

Column: DataSheet_3.xlsx-Table-S3_ImmuneSystem_BP_Genes-Unnamed_20
Caption: biological processes were found in the cell line and naturally infected patient proteomes, ( **Supplementary File 3**)  Click here for additional data file
Genes (14): ABL1, AP2A1, CIAO3, CTSH, ERAP2, GHDC, HSP90AA1, IL1R1, ITGAM, KLHL6, OPTN, S100A12, SMAD3, STAT3

Column: DataSheet_3.xlsx-Table-S3_ImmuneSystem_BP_Genes-Unnamed_21
Caption: biological processes were found in the cell line and naturally infected patient proteomes, ( **Supplementary File 3**)  Click here for additional data file
Genes (11): ABL1, ACTR3, BTN3A2, CXCR1, IL1R1, ITGAM, KLHL6, MUC16, PDE5A, STAT3, UBE2N

Column: DataSheet_3.xlsx-Table-S3_ImmuneSystem_BP_Genes-Unnamed_22
Caption: biological processes were found in the cell line and naturally infected patient proteomes, ( **Supplementary File 3**)  Click here for additional data file
Genes (9): ABL1, CSF1R, CTSH, EPS8, HSP90AA1, IGF2R, KLHL6, STXBP3, YTHDF2

Column: DataSheet_3.xlsx-Table-S3_ImmuneSystem_BP_Genes-Unnamed_23
Caption: biological processes were found in the cell line and naturally infected patient proteomes, ( **Supplementary File 3**)  Click here for additional data file
Genes (12): CD36, CPNE1, CREBBP, CTSH, HSP90AA1, IL1R1, ITGA2, ITGAM, KLHL6, KMT2D, PDE5A, PLCG2

Column: DataSheet_3.xlsx-Table-S3_ImmuneSystem_BP_Genes-Unnamed_24
Caption: biological processes were found in the cell line and naturally infected patient proteomes, ( **Supplementary File 3**)  Click here for additional data file
Genes (10): ABL1, BTN3A2, GHDC, HSP90AA1, ITGA2, MUC16, RB1, SMAD3, TAB1, UBE2N

Column: DataSheet_3.xlsx-Table-S3_ImmuneSystem_BP_Genes-Unnamed_25
Caption: biological processes were found in the cell line and naturally infected patient proteomes, ( **Supplementary File 3**)  Click here for additional data file
Genes (11): ABL1, ACTR3, BTN3A2, CREBBP, HSP90AA1, IL1R1, ITGAM, MUC16, OPTN, PAXIP1, SMAD3

Column: DataSheet_3.xlsx-Table-S3_ImmuneSystem_BP_Genes-Unnamed_26
Caption: biological processes were found in the cell line and naturally infected patient proteomes, ( **Supplementary File 3**)  Click here for additional data file
Genes (12): ABL1, ACAA1, BTN3A2, CTSH, FSHR, GHDC, HSP90AA1, KMT2A, MUC16, PDE5A, SMAD3, ZNF385A

Column: DataSheet_3.xlsx-Table-S3_ImmuneSystem_BP_Genes-Unnamed_27
Caption: biological processes were found in the cell line and naturally infected patient proteomes, ( **Supplementary File 3**)  Click here for additional data file
Genes (10): ABL1, BTN3A2, CTSH, IL1R1, ITGAM, KLHL6, PYHIN1, SMAD3, TREM2, WDR5

Column: DataSheet_3.xlsx-Table-S3_ImmuneSystem_BP_Genes-Unnamed_28
Caption: biological processes were found in the cell line and naturally infected patient proteomes, ( **Supplementary File 3**)  Click here for additional data file
Genes (10): CTSH, GHDC, HSP90AA1, IL17RC, IL1R1, ITGAM, KLHL6, PDE5A, POLQ, TAB1

Column: DataSheet_3.xlsx-Table-S3_ImmuneSystem_BP_Genes-Unnamed_29
Caption: biological processes were found in the cell line and naturally infected patient proteomes, ( **Supplementary File 3**)  Click here for additional data file
Genes (8): ABL1, BTN3A2, ERAP2, GLA, HSP90AA1, IL1R1, KIF3B, SMAD3

Column: DataSheet_3.xlsx-Table-S3_ImmuneSystem_BP_Genes-Unnamed_30
Caption: biological processes were found in the cell line and naturally infected patient proteomes, ( **Supplementary File 3**)  Click here for additional data file
Genes (10): ABL1, ASAH1, CTSH, GHDC, HSP90AA1, ITGAM, KMT2D, NUDCD1, PDE5A, STAT3

Column: DataSheet_3.xlsx-Table-S3_ImmuneSystem_BP_Genes-Unnamed_31
Caption: biological processes were found in the cell line and naturally infected patient proteomes, ( **Supplementary File 3**)  Click here for additional data file
Genes (8): CTSH, GHDC, HSP90AA1, ITGA2, MAN2B1, MUC16, OPTN, PLCG2

Column: DataSheet_3.xlsx-Table-S3_ImmuneSystem_BP_Genes-Unnamed_32
Caption: biological processes were found in the cell line and naturally infected patient proteomes, ( **Supplementary File 3**)  Click here for additional data file
Genes (9): ADTRP, BTN3A2, CTSH, HSPA8, IL1R1, ITGAM, MUC16, PDE5A, SMAD3

Column: DataSheet_3.xlsx-Table-S3_ImmuneSystem_BP_Genes-Unnamed_33
Caption: biological processes were found in the cell line and naturally infected patient proteomes, ( **Supplementary File 3**)  Click here for additional data file
Genes (10): ABL1, ADAM9, AP2A1, BIN2, BTN3A2, CTSH, EPS8, FSHR, GHDC, ITGAM

Column: DataSheet_3.xlsx-Table-S3_ImmuneSystem_BP_Genes-Unnamed_34
Caption: biological processes were found in the cell line and naturally infected patient proteomes, ( **Supplementary File 3**)  Click here for additional data file
Genes (7): CTSH, GALNS, HSP90AA1, IL1R1, ITGA2, KLHL6, UBE2N

Column: DataSheet_3.xlsx-Table-S3_ImmuneSystem_BP_Genes-Unnamed_35
Caption: biological processes were found in the cell line and naturally infected patient proteomes, ( **Supplementary File 3**)  Click here for additional data file
Genes (8): ABL1, GHDC, HSP90AA1, IGF2R, ITGAM, MLF1, POLQ, SMAD3

Column: DataSheet_3.xlsx-Table-S3_ImmuneSystem_BP_Genes-Unnamed_36
Caption: biological processes were found in the cell line and naturally infected patient proteomes, ( **Supplementary File 3**)  Click here for additional data file
Genes (9): ABL1, BTN3A2, CTSH, GHDC, HSP90AA1, ITGAM, OPTN, PDE5A, YTHDF2

Column: DataSheet_3.xlsx-Table-S3_ImmuneSystem_BP_Genes-Unnamed_37
Caption: biological processes were found in the cell line and naturally infected patient proteomes, ( **Supplementary File 3**)  Click here for additional data file
Genes (11): CPNE1, CTSH, FSHR, HSP90AA1, IL11, ITGA2, ITGAM, KMT2D, MUC16, NUDCD1, SMAD3

Column: DataSheet_3.xlsx-Table-S3_ImmuneSystem_BP_Genes-Unnamed_38
Caption: biological processes were found in the cell line and naturally infected patient proteomes, ( **Supplementary File 3**)  Click here for additional data file
Genes (9): BTN3A2, CREBBP, GHDC, IL1R1, ITGAM, KLHL6, MUC16, OPTN, SMAD3

Column: DataSheet_3.xlsx-Table-S3_ImmuneSystem_BP_Genes-Unnamed_39
Caption: biological processes were found in the cell line and naturally infected patient proteomes, ( **Supplementary File 3**)  Click here for additional data file
Genes (8): ABL1, ACAA1, BTN3A2, CTSH, FSHR, HSP90AA1, KLHL6, PDE5A

Column: DataSheet_3.xlsx-Table-S3_ImmuneSystem_BP_Genes-Unnamed_40
Caption: biological processes were found in the cell line and naturally infected patient proteomes, ( **Supplementary File 3**)  Click here for additional data file
Genes (9): CTSH, EPS8, GHDC, HSP90AA1, IL1R1, KIF3B, KLHL6, OPTN, TAB1

Column: DataSheet_3.xlsx-Table-S3_ImmuneSystem_BP_Genes-Unnamed_41
Caption: biological processes were found in the cell line and naturally infected patient proteomes, ( **Supplementary File 3**)  Click here for additional data file
Genes (9): ABL1, BTN3A2, GHDC, GLA, IL1R1, ITGA2, ITGAM, KMT2D, SMAD3

Column: DataSheet_3.xlsx-Table-S3_ImmuneSystem_BP_Genes-Unnamed_42
Caption: biological processes were found in the cell line and naturally infected patient proteomes, ( **Supplementary File 3**)  Click here for additional data file
Genes (10): ABL1, ASAH1, CTSH, GHDC, HSP90AA1, ITGAM, MUC16, PDE5A, POLQ, SMAD3

Column: DataSheet_3.xlsx-Table-S3_ImmuneSystem_BP_Genes-Unnamed_43
Caption: biological processes were found in the cell line and naturally infected patient proteomes, ( **Supplementary File 3**)  Click here for additional data file
Genes (10): ABL1, BTN3A2, IL1R1, ITGA2, ITGAM, KLHL6, KMT2D, MAN2B1, MUC16, OPTN

Column: DataSheet_3.xlsx-Table-S3_ImmuneSystem_BP_Genes-Unnamed_44
Caption: biological processes were found in the cell line and naturally infected patient proteomes, ( **Supplementary File 3**)  Click here for additional data file
Genes (9): ABL1, AP2A1, CTSH, FSHR, HSP90AA1, HSPA8, MUC16, NUDCD1, SMAD3

Column: DataSheet_3.xlsx-Table-S3_ImmuneSystem_BP_Genes-Unnamed_45
Caption: biological processes were found in the cell line and naturally infected patient proteomes, ( **Supplementary File 3**)  Click here for additional data file
Genes (8): BIN2, BTN3A2, FSHR, GHDC, IL1R1, ITGAM, KLHL6, OPTN

Column: DataSheet_3.xlsx-Table-S3_ImmuneSystem_BP_Genes-Unnamed_46
Caption: biological processes were found in the cell line and naturally infected patient proteomes, ( **Supplementary File 3**)  Click here for additional data file
Genes (8): ABL1, CTSH, HSP90AA1, KLHL6, KMT2A, MUC16, PDE5A, SMAD3

Column: DataSheet_3.xlsx-Table-S3_ImmuneSystem_BP_Genes-Unnamed_47
Caption: biological processes were found in the cell line and naturally infected patient proteomes, ( **Supplementary File 3**)  Click here for additional data file
Genes (8): BTN3A2, EPS8, GALNS, HSP90AA1, IL1R1, ITGAM, KIF3B, PDE5A

Column: DataSheet_3.xlsx-Table-S3_ImmuneSystem_BP_Genes-Unnamed_48
Caption: biological processes were found in the cell line and naturally infected patient proteomes, ( **Supplementary File 3**)  Click here for additional data file
Genes (8): CTSH, DCTN2, GHDC, HSP90AA1, ITGA2, KLHL6, KMT2D, POLQ

Column: DataSheet_3.xlsx-Table-S3_ImmuneSystem_BP_Genes-Unnamed_49
Caption: biological processes were found in the cell line and naturally infected patient proteomes, ( **Supplementary File 3**)  Click here for additional data file
Genes (8): ABL1, GHDC, HSP90AA1, IL1R1, KMT2D, MUC16, SMAD3, WDR5

Column: DataSheet_3.xlsx-Table-S3_ImmuneSystem_BP_Genes-Unnamed_50
Caption: biological processes were found in the cell line and naturally infected patient proteomes, ( **Supplementary File 3**)  Click here for additional data file
Genes (8): ABL1, BTN3A2, FSHR, GHDC, IGF2R, ITGAM, MUC16, NUDCD1

Column: DataSheet_3.xlsx-Table-S3_ImmuneSystem_BP_Genes-Unnamed_51
Caption: biological processes were found in the cell line and naturally infected patient proteomes, ( **Supplementary File 3**)  Click here for additional data file
Genes (9): AP2A1, BTN3A2, CPNE1, CTSH, FSHR, KLHL6, MUC16, OPTN, PDE5A

Column: DataSheet_3.xlsx-Table-S3_ImmuneSystem_BP_Genes-Unnamed_52
Caption: biological processes were found in the cell line and naturally infected patient proteomes, ( **Supplementary File 3**)  Click here for additional data file
Genes (7): BTN3A2, CTSH, IL1R1, ITGA2, ITGAM, KLHL6, PDE5A

Column: DataSheet_3.xlsx-Table-S3_ImmuneSystem_BP_Genes-Unnamed_53
Caption: biological processes were found in the cell line and naturally infected patient proteomes, ( **Supplementary File 3**)  Click here for additional data file
Genes (6): ABL1, CTSH, EPS8, HSP90AA1, IL1R1, SMAD3

Column: DataSheet_3.xlsx-Table-S3_ImmuneSystem_BP_Genes-Unnamed_54
Caption: biological processes were found in the cell line and naturally infected patient proteomes, ( **Supplementary File 3**)  Click here for additional data file
Genes (7): FSHR, IL1R1, ITGA2, KIF3B, KMT2D, PDE5A, POLQ

Column: DataSheet_3.xlsx-Table-S3_ImmuneSystem_BP_Genes-Unnamed_55
Caption: biological processes were found in the cell line and naturally infected patient proteomes, ( **Supplementary File 3**)  Click here for additional data file
Genes (6): ABL1, ITGA2, KLHL6, KMT2D, MUC16, SMAD3

Column: DataSheet_3.xlsx-Table-S3_ImmuneSystem_BP_Genes-Unnamed_56
Caption: biological processes were found in the cell line and naturally infected patient proteomes, ( **Supplementary File 3**)  Click here for additional data file
Genes (6): BTN3A2, GHDC, ITGAM, NUDCD1, PDE5A, SMAD3

Column: DataSheet_3.xlsx-Table-S3_ImmuneSystem_BP_Genes-Unnamed_57
Caption: biological processes were found in the cell line and naturally infected patient proteomes, ( **Supplementary File 3**)  Click here for additional data file
Genes (6): CTSH, FSHR, HSP90AA1, ITGA2, MUC16, OPTN

Column: DataSheet_3.xlsx-Table-S3_ImmuneSystem_BP_Genes-Unnamed_58
Caption: biological processes were found in the cell line and naturally infected patient proteomes, ( **Supplementary File 3**)  Click here for additional data file
Genes (6): AP2A1, IL1R1, KLHL6, KMT2D, PDE5A, SMAD3

Column: DataSheet_3.xlsx-Table-S3_ImmuneSystem_BP_Genes-Unnamed_59
Caption: biological processes were found in the cell line and naturally infected patient proteomes, ( **Supplementary File 3**)  Click here for additional data file
Genes (6): EPS8, FSHR, HSP90AA1, ITGAM, MUC16, POLQ

Column: DataSheet_3.xlsx-Table-S3_ImmuneSystem_BP_Genes-Unnamed_60
Caption: biological processes were found in the cell line and naturally infected patient proteomes, ( **Supplementary File 3**)  Click here for additional data file
Genes (6): ABL1, BTN3A2, HSP90AA1, ITGA2, KIF3B, KLHL6

Column: DataSheet_3.xlsx-Table-S3_ImmuneSystem_BP_Genes-Unnamed_61
Caption: biological processes were found in the cell line and naturally infected patient proteomes, ( **Supplementary File 3**)  Click here for additional data file
Genes (5): CTSH, ITGAM, KMT2D, NUDCD1, SMAD3

Column: DataSheet_3.xlsx-Table-S3_ImmuneSystem_BP_Genes-Unnamed_62
Caption: biological processes were found in the cell line and naturally infected patient proteomes, ( **Supplementary File 3**)  Click here for additional data file
Genes (6): GHDC, HSP90AA1, IL1R1, ITGAM, MUC16, OPTN

Column: DataSheet_3.xlsx-Table-S3_ImmuneSystem_BP_Genes-Unnamed_63
Caption: biological processes were found in the cell line and naturally infected patient proteomes, ( **Supplementary File 3**)  Click here for additional data file
Genes (6): BTN3A2, FSHR, KMT2D, MUC16, PDE5A, POLQ

Column: DataSheet_3.xlsx-Table-S3_ImmuneSystem_BP_Genes-Unnamed_64
Caption: biological processes were found in the cell line and naturally infected patient proteomes, ( **Supplementary File 3**)  Click here for additional data file
Genes (6): ABL1, AP2A1, CTSH, EPS8, KLHL6, MUC16

Column: DataSheet_3.xlsx-Table-S3_ImmuneSystem_BP_Genes-Unnamed_65
Caption: biological processes were found in the cell line and naturally infected patient proteomes, ( **Supplementary File 3**)  Click here for additional data file
Genes (5): BTN3A2, HSP90AA1, IL1R1, ITGA2, NUDCD1

Column: DataSheet_3.xlsx-Table-S3_ImmuneSystem_BP_Genes-Unnamed_66
Caption: biological processes were found in the cell line and naturally infected patient proteomes, ( **Supplementary File 3**)  Click here for additional data file
Genes (5): CTSH, KIF3B, OPTN, POLQ, SMAD3

Column: DataSheet_3.xlsx-Table-S3_ImmuneSystem_BP_Genes-Unnamed_67
Caption: biological processes were found in the cell line and naturally infected patient proteomes, ( **Supplementary File 3**)  Click here for additional data file
Genes (5): ABL1, IL1R1, ITGAM, KMT2D, PDE5A

Column: DataSheet_3.xlsx-Table-S3_ImmuneSystem_BP_Genes-Unnamed_68
Caption: biological processes were found in the cell line and naturally infected patient proteomes, ( **Supplementary File 3**)  Click here for additional data file
Genes (5): EPS8, FSHR, GHDC, NUDCD1, POLQ

Column: DataSheet_3.xlsx-Table-S3_ImmuneSystem_BP_Genes-Unnamed_69
Caption: biological processes were found in the cell line and naturally infected patient proteomes, ( **Supplementary File 3**)  Click here for additional data file
Genes (5): ABL1, ITGA2, KLHL6, MUC16, OPTN

Column: DataSheet_3.xlsx-Table-S3_ImmuneSystem_BP_Genes-Unnamed_70
Caption: biological processes were found in the cell line and naturally infected patient proteomes, ( **Supplementary File 3**)  Click here for additional data file
Genes (5): AP2A1, HSP90AA1, NUDCD1, PDE5A, SMAD3

Column: DataSheet_3.xlsx-Table-S4_UniqueGene_CellLine_NI-List_of_unique_genes_in_cell_line_proteome
Caption: biological processes were found in the cell line and naturally infected patient proteomes, ( **Supplementary File 3**)  Click here for additional data file
Genes (80): ABL1, ACAA1, ACTR3, ADAM9, ADTRP, ANKHD1, AP2A1, ASAH1, ATP6V0D1, ATP6V1B2, BIN2, BOK, C4BPB, CD36, CIAO3, CPNE1, CREBBP, CRTAM, CSF1R, CSF3, CTSH, CXCR1, DAB2IP, DCTN2, EPS8, ERAP2, FSHR, GALNS, GGT1, GHDC, GLA, HSP90AA1, HSPA8, IGF2R, IL11, IL17RC, IL1R1, ITGA2, ITGAM, KIF16B, KIF3B, KIT, KLHL6, KLK5, KMT2A, KMT2D, MAN2B1, MLF1, MUC16, NUDCD1, OPTN, PAXIP1, PDE5A, PLCG2, POLQ, PRKDC, PYHIN1, RASIP1, RB1, RBCK1, S100A12, SBF2, SCFD1, SMAD3, SMPD3, SREBF1, SREBF2, STAT3, STXBP3, TAB1, TLR6, TOMM22, TREM2, TXLNA, UBE2N, ULBP3, WDR5, YOD1, YTHDF2, ZNF385A

Column: DataSheet_1.docx-1-EnsembleID
Caption: after clustering and heat map illustrating distributions of mutations in them are presented in **Supplementary File 1**  Click here for additional data file
Genes (13): ABL1, CREBBP, CSF1R, CSF3, FSHR, HSP90AA1, HSPA8, IGF2R, ITGAM, KIT, STAT3, TLR6, UBE2N
